Gene lists read by software from the paper's tables and supplementary files (Rummagene). Names were converted to human gene symbols, whatever the organism studied; row order is not kept.

Genes (206): PPP1R12C, CRYZL1, FOXP1, DDX1, KRT2, HBD, RPL4, RPL10, TJP1, KAT7, PRDX1, SRP54, UBAP2L, TMF1, HADHA, HSPA8, HNRNPH3, AKNA, TRIP13, MYH9, MFGE8, DST, DDX5, EMD, PIK3R1, HNRNPR, ZNF727, NHS, HNRNPH1, TENT2, AHCY, LAMC1, KRT85, TJP2, CUL5, KRT14, SLC39A7, PABPC1, RPS8, TMOD3, KRT1, RPS2, RPL11, PABPC4, HNRNPD, GCC1, HRNR, XRCC5, RBM14, HNRNPA2B1, SF3B2, KRT16, ACTB, MYL6, CAPZB, SMARCE1, TPM1, ANKRD46, PCDHGC5, HNRNPAB, HYOU1, HNRNPA1, FUBP3, DDX3X, DDX17, ERI1, ESPN, XKR9, KRT7, KIAA1328, MDH2, LRRFIP2, LOC102724594, UBA2, EEF1A1, LMBRD2, FLNA, ELAVL1, RPL13, SEC13, EFCAB6, P4HB, HSP90B1, YLPM1, SLC25A5, FNBP4, NUDT21, RPL18, SLC35A2, SF3B3, SEC16A, NBEAL2, PGAM5, SYNCRIP, MATR3, KRT5, TSLIG3A, DDX25, AKAP8L, PTCHD4, DMD, PLEC, SRSF3, HSPA1L, ACTBL2, ILF2, TPM4, DCD, S100A9, F10, HNRNPDL, RMDN2, KRT6A, MSH5, HNRNPF, ARFGAP1, ACTC1, RPL35, RBM4, RBM25, TMPO, TPM3, MIPOL1, IMP3, UBB, RELN, SNX9, RPS3A, STARD3, RPLP0, U2SURP, PRELID1, DNAJA2, KDM4A, FAM110B, GIGYF2, KRT17, SRSF1, CAPZA1, FLG, HNRNPC, SNPH, RPL23A, HNRNPA3, RPL31, RPS3, LAMB3, RPL9, LRRC23, MYL12A, PLEKHH2, ATP5F1B, TTI1, COG6, CORO1C, ILF3, H4C1, FLG2, CTNND1, DHX37, H1-6, FNDC3B, VIM, FUS, ATP5F1A, RPS6, RPL7A, IQSEC1, ATXN2L, ERLIN1, SCUBE3, POTEE, FRYL, S100A8, HNRNPU, EWSR1, LAMB1, EEF1D, KRT10, RTRAF, ALB, KIF1A, SARS2, MYH14, ANXA2, MYH11, SF3B1, TUBB, AKAP8, KRT33B, NUDT13, TEX15, SEC23A, KRT8, GNAO1, DSP, CASP2, KHSRP, RAN, CRK, XRCC6, HNRNPUL1, LIMA1, TRIM21, SMARCC1, TRPT1
Column: 41467_2022_28479_MOESM4_ESM.xlsx-Sheet1-Unnamed_12
Caption: PBRM**1**  Supplementary Data 1

Paper: PMC8844414
